Source: Rummagene, which extracts columns of genes from supplementary tables. Genes are given as human symbols even where the study used another organism, and not in the table's order.

Genes (5): CYBB, GAPDH, IL6, NOX1, NOX4
Column: fphar-14-1177542.nxml--Gene
Caption: (2 μg) was created (TAKARA, Japan). Sangon Biotech Corporation synthesized the primers (Shanghai, China). **Table 1**  Primers used for qPCRIL-1βTNF-αIL-6NOX1NOX2NOX4GAPDH

Paper: PMC10167592
